Source: Rummagene, which extracts columns of genes from supplementary tables. Genes are given as human symbols even where the study used another organism, and not in the table's order.

Genes (9): C1orf52 ESYT2 MUC20 NDFIP2 RBM33 SCAMP1 SMC1A SSR1 UTP25
Column: cas0105-1135-sd1.docx-0-Unnamed_0
Caption: HPRT1 was used as the internal control, and the primer sequences are shown in **Tables S1**

Genes (7): CPEB1 E2F1 HPRT1 MCM2 MKI67 PABPN1 TOP2A
Column: cas0105-1135-sd1.docx-1-Unnamed_0
Caption: HPRT1 was used as the internal control, and the primer sequences are shown in **Tables S1**

Paper: PMC4462401
